Paper: PMC8536785
Source: Rummagene, which extracts columns of genes from supplementary tables. Genes are given as human symbols even where the study used another organism, and not in the table's order.

Column: 41467_2021_26410_MOESM3_ESM.xlsx-Figure_S3i-Gene
Genes (7): ACTA2 CDH1 COL1A1 KRT19 PDGFRB PKHD1 VIM
